Paper: PMC7683598
Gene lists read by software from the paper's tables and supplementary files (Rummagene). Names were converted to human gene symbols, whatever the organism studied; row order is not kept.

Column: 41598_2020_77055_MOESM3_ESM.xlsx-SuppTable1_TFs_Coregs-TFs
Caption: dependent negative and positive regulation of gene expression (MIXED; n = 511) (Supplementary Table **S1**)  Supplementary Tables
Genes (1681): MNX1, L3MBTL3, TIRAP, TNF, ZFY, ARID1B, POLR2H, IKZF5, ZNF189, MATR3, ARX, NR1D1, DUX3, PHTF2, CENPU, UNCX, HMX3, SP6, HOXA3, TSC22D1, ASCL5, RIPK3, TRAF5, OTX1, ZBED1, H1-10, COIL, RAX, BEX1, ZNF429, GATA2, RBPJL, FOXP1, ZNF653, RNF19A, SRSF8, HABP4, UBE2I, DMRTA1, DBX1, NAAA, PBX4, SIX3, NRL, ZNF488, ZSCAN22, RCAN1, MYNN, SMURF2, FOXN3, ZNF471, HNRNPR, HOXB8, HMX2, PPAN, POLR2E, PNRC2, SCP2, ZFHX2, ZNF711, ZNF205, GTF3A, ZNF37A, BATF, ZNF595, TCF23, HOXB7, TRIM5, ZNF486, KMT2E, HOXB6, NBN, PDGFC, MCM4, ZNF514, ALX4, TBX10, CHP1, FOXJ3, HNF1A, ZNF212, ZNF490, HOXD13, RUVBL1, GAS7, ZNF444, JADE3, PYDC2, BACH1, RAB17, RELN, NKX2-2, SRSF6, ZFP37, CDX1, ZFP30, SSRP1, DMRTC2, NELFB, SOX15, TRIM21, NSMCE3, ZNF700, BHLHE23, ZNF23, ZNF581, NIFK, SOX9, ZNF263, CDX4, EBF2, SOX18, NR1I2, ZNF613, CRAMP1, STK4, POLR1H, SGK1, AHR, PRDM10, RNF141, ZNF512, STAT2, KIF7, ZNF79, ZNF30, ZNF93, ZNF707, TSHZ3, SP9, CIB1, RHOXF2, MTA3, OLIG1, ESRRA, SMARCAD1, IRX2, PRP4K, PLPP3, TFEC, SOX13, BHLHA9, CHD2, SPZ1, ZNF248, NEUROG3, EMX1, OPTN, ATF5, TCF3, ZNF280A, POU4F2, DUXA, ZNF345, ZNF426, SND1, POLR2F, HAND2, EYA4, TTF2, UPF1, ESX1, TIGD4, ZSCAN4, PITX1, ZNF135, HOXB5, STIL, MYOG, ELF1, PPARA, LMO3, TSC22D4, ZNF146, SCML2, SPEN, RBL2, HINFP, ATF3, ZSCAN31, ZBTB39, ENPP2, ZNF410, BLZF1, EN2, ZFP41, HES6, FOXD4L1, EBF1, SUPT3H, SUPT4H1, ZDHHC15, MED13, PROX2, CCDC59, CSNK2B, SFSWAP, ZNF14, ZNF211, LHX6, CARF, SRRM1, UBE2K, ZNF626, ZNF90, MTOR, ZNF462, NOBOX, ZNF639, NEUROG1, CENPB, TAB3, MED30, POU3F1, SUPT5H, SOX21, ZNF384, SIX6, HMGXB4, TSC22D2, RBPJ, ZNF101, ZBTB24, DHX9, FMR1, GATD1, ZNF580, FOXA3, ATF6, ELF4, VEZF1, ZNF264, ASCC2, ZNF627, NR4A3, POU3F4, SMARCD1, MED27, ZBTB22, ZNF596, ZNF44, ZNF641, ZKSCAN4, BHLHE22, NPAS4, NR1D2, ETV1, BACH2, BZW1, NR2F2, POLR1G, ZNF567, MPHOSPH8, ZNF148, WDFY2, ZNF221, FOXN2, FOXJ2, ZNF559, ZNF177, TFAP2E, PPP1R13L, ZNF454, ETV4, PDLIM4, POU6F1, IGF1R, TP53, CEBPA, ZNF337, MLLT3, NAT8, PIM1, RORA, LBX1, SSBP4, ZGLP1, MLLT11, ZNF213, HAND1, EBF3, DPRX, NEUROD4, NAP1L3, HOXD10, ZNF420, ZHX3, ELK4, CEBPG, SPIC, ZDHHC21, POU1F1, IER2, NAA16, TOX, ZNF140, ABL1, SEC14L2, NR2E1, FOXM1, ZNF441, SP5, FIZ1, RHOXF1, HESX1, FOXO4, DR1, EEF1D, LHX2, CD5L, FOXD1, POU4F3, NFKBIE, DUXB, ZNF407, JUND, GATAD2B, ZNF311, NOD1, ZNF274, ZNF404, CPNE1, ZIK1, GTF2E2, PIGM, DEDD, MAX, ZNF257, SIX4, ZIC2, GTF2B, GATA6, PAX2, SGK3, ZNF48, HYAL1, NKX1-2, HNRNPD, HNRNPUL1, ELOC, NR2C1, ZNF117, WBP11, ZNF510, RIPK2, BSX, INS, ELL, MLXIP, FOXP4, HMX1, CDK4, SNAPC5, SNRPD1, ZNF417, NPM2, KDM2B, BBX, KLF12, ZNF461, DRGX, ZNF566, WDR11, UBN1, MLX, TFAP4, POU4F1, HEYL, PARN, ATF6B, TULP4, ZNF83, ASCC3, NTRK1, POU3F2, ZNF275, FOXA1, MED14, ASCL4, H1-5, ZNF142, ZBTB48, ZNF286A, ELOA2, ZNF544, CTNNBL1, PIR, ZNF155, ARRB2, ATF4, DEDD2, JMY, ZNF582, ZNF157, JMJD1C, ZNF319, RNF31, ABT1, PROP1, ZNF107, ERG, ZDHHC7, ZNF546, SPOPL, PRDX3, HIF1A, KEAP1, ZNF141, ZNF397, CTH, AGAP3, NFE2L2, ZC3H4, CELF3, ZNF26, RXRB, RAX2, UBXN7, KAT7, ZXDA, PROX1, ESPL1, ZNF331, STING1, BTRC, FOXI3, LHX1, H2BC5, TAF5, ZKSCAN5, MNDA, ZNF423, RBCK1, ZNF460, ZNF276, SAP30BP, PBX2, ONECUT1, AFF3, MLLT10, SRCAP, ZNF354A, SALL3, MCM6, SSB, ASCL1, ZNF3, ZNF570, NR5A1, ZSCAN18, FOXF2, KAT6B, HLTF, ZNF709, UBTF, NR2F1, ZDHHC2, LITAF, ZNF430, HIF3A, ZNF16, GTF3C5, ZNF638, E2F4, FOXN1, ATOH8, MNT, ISX, ZNF512B, DUX4, RGS14, MED1, IRAK2, TSHZ2, MSL3, HNRNPK, ZNF431, ZFP14, ZNF446, ZHX2, CASZ1, ZNF207, NKX2-1, HES4, CREBL2, L3MBTL1, POLR2D, SNF8, RAD51, FER, ZNF7, BTAF1, GSC, THRB, HEY1, NFKBIA, HMGN4, PWP1, SOX3, IKZF1, SLC2A4RG, ZNF280B, EEF1A1, SNRNP27, ESR2, SPO11, NEIL2, ZNF22, DLX5, ZNF19, HOXB4, IL16, ZNF358, NPAS2, ATF2, ZNF74, MEOX1, SOWAHC, THBS4, FOXD2, SSX5, CREB3, GCM2, DLX6, DACH2, KANK2, LMX1A, H2BC3, L3MBTL4, HMGB4, MEIS1, CERS4, ZNF77, ZMYM5, SFRP5, HIRA, MAFA, RBM15B, H1-0, ZNF689, ZNF432, MYF6, ZNF586, ZNF112, DMBX1, THRA, PUF60, CDCA7, SHOX, ZNF366, ZNF334, TRIB1, MALT1, EDRF1, NPAS3, POLR3D, KHSRP, ZNF197, LRRFIP1, FOXP2, ZNF208, PAX1, TMF1, SRSF1, NR4A2, TAL1, ZNF610, ATF7IP2, VDR, CREB1, ZNF121, SOHLH1, BARHL1, NR1H3, PAX3, ZKSCAN8, ZNF236, ZNF675, AMH, ZNF138, MAFB, TOX2, CSDE1, ZBTB18, ZNF436, KLF2, TARBP1, ZNF433, FOXB1, HSBP1, KMT2C, CREB3L4, ZSCAN5A, E2F5, MECOM, ZNF35, PRRX1, E2F7, YBX3, CERS3, POU5F1, JADE2, MEIS3, TADA3, HOXD1, TFDP3, ZIM3, ZNF354B, ZNF267, CSRP2, TLR2, HIVEP2, OTX2, ZNF585A, NKX2-3, ZNF671, CERS5, ZNF551, ZNF202, PRDM12, ICAM1, GTF2E1, HOXB13, POLR1A, DYRK2, MAMSTR, MYC, ZNF100, HMG20B, JUN, DAZAP2, MKX, ZNF75D, ZNF568, ZNF396, SIVA1, POLR2A, HOXC5, USF1, RBMXL2, POU5F2, AR, ASCC1, TAF1L, ANXA4, ZNF324, CLASRP, MED21, ZNF34, PRRX2, LCOR, LHX5, ADNP, ZNFX1, RFX4, KDM5B, CREB5, TBPL1, ZNF300, PAWR, HOXC13, FOS, HTATSF1, SRSF2, GPX3, NEUROG2, TAF13, TRADD, ATF1, HOXA7, SPHK1, SMAD9, ZNF708, SP8, POLR3B, ZFP42, ZNF160, RXRG, POLR2G, JUNB, CDK10, POLR2K, ATG7, BARX2, POLR2J2, ORAI3, KLF1, ZNF695, EHF, NEUROD6, MIXL1, ZNF224, HOXA10, TSHZ1, ZNF182, KDM2A, ZNF583, EBF4, TBX4, SCAF8, FOXP3, ZNF418, AIM2, RBFOX2, ZNF225, MYOCD, ZNF467, RFX3, ZNF677, E2F8, ZNF133, HNRNPAB, ZNF10, TAB1, PMS1, POU3F3, ZBTB35, ZNF480, PREB, HTATIP2, JDP2, ELOA, DRG1, EMX2, PAXBP1, BMAL1, DBX2, HOXB3, NKX6-1, DNAJC2, VGLL1, GTF2H2, EDA, ZNF556, ZNF875, IRX1, NFE2L1, ELOB, BNC1, TCF12, CNOT4, SMARCD2, SOX12, DACT2, RFX6, KLF5, ZNF81, IRX5, ARNT, KLF16, PKNOX2, ZNF175, TAX1BP3, MED23, ZNF91, ZNF571, NLRC3, NOX4, ZNF496, FOXO1, ZFP36L2, GLI4, PKNOX1, ZEB1, GABPA, TCEA3, ZNF587, ZNF382, CCND2, POLR2J, PAX6, FOXB2, ZSCAN10, MAF, ZNF296, ZNF555, ZNF688, TAF6, NHLH1, POLR1E, ZNF578, ROS1, TGIF2, ZNF408, PIK3R2, EDEM2, BHLHA15, NAA15, HOXA5, TRIM28, SMAD6, ZKSCAN7, TLX3, ETV2, ZNF232, HOXC6, CD19, ZNF326, ZNF234, ETV7, H2BC11, HDAC7, ZNF649, DHX38, BIN1, ZFP91, SP2, TCFL5, ZNF226, KLF13, TGIF2LX, ZBTB5, NKX2-6, IKZF2, HES1, H2BC15, PAX8, POLR1C, ZNF266, ZNF85, NR3C1, NR6A1, IWS1, TP53BP1, GATAD1, ZNF114, ZFHX4, ID4, EN1, CDCA4, ZNF43, NKX6-2, ATF7IP, UBC, TAF4, SRSF10, NFE2, ELF2, FOSL2, KAT6A, VCY, TCF15, MLF1, ETV6, TAF1C, IGHMBP2, HES3, ZNF451, ZBTB10, NPM1, KDM4A, FOXR2, SPI1, GTF3C3, ZNF333, PRICKLE3, SIX2, HSF2BP, ZNF573, HNF4G, URI1, ZNF277, PGBD1, HES5, EGR4, DMRT3, ZNF76, ZBTB9, CDYL, HOXD9, WDHD1, IKBKG, ID3, SREBF1, GTF2H3, TRIP11, RLIM, NR1H4, HOXD3, CARD8, ZNF479, SIM1, CUX1, CAVIN1, HHEX, ISL1, VSX1, BNC2, FOXR1, HAP1, ZNF230, POLR2I, MED8, TGIF1, PIDD1, ZNF350, SSX1, ZNF281, ALYREF, PYDC1, SSX4, TSSK4, SOX2, MTA1, POLR1B, IRAG1, FOXI2, FLI1, PAX9, RFX5, FZD6, ZNF513, KLF14, EWSR1, ANKEF1, BHLHE40, CDK1, SOX17, CDKN2A, PAPOLB, ATOH1, NR1I3, HOXC9, ZNF17, ELF3, E2F6, ZNF304, CNOT3, HOXA9, NFKBIL1, LYL1, ZNF519, DEPP1, KLF11, FOXH1, ELF5, HOXC8, ELAVL2, ZBTB8A, SRSF9, FOXA2, GATA1, VSX2, PDCD11, MXD4, PLRG1, RBBP8NL, MCM2, MID2, CERS6, MED16, MYCN, ZFPL1, ZNF670, ERCC1, ZNF229, ZNF606, PAX4, NKD2, IRX3, ZNF599, HOXD8, FOXQ1, RBM7, ZNF124, ISL2, RUNX1T1, HNF4A, CHUK, NFKBIB, ZNF222, ZNF585B, ZFP1, DLX3, ZNF256, ZNF302, NR4A1, FCMR, HOXA2, HLX, FOXE3, ZNF394, HELZ2, EPAS1, ORC2, ZNF154, MCM9, OLIG2, ZNF449, MCM7, SEBOX, IPO9, JRK, RORB, POU2F1, STK36, CBL, ZNF32, POU2AF1, ZNF507, MYF5, ZSCAN2, TFE3, SATB1, HNF1B, E2F2, ZNF84, RERE, HOXA11, ZNF502, TAF1D, UBB, GTF3C1, NLRP1, HMGB3, ZSCAN32, ZNF18, ZNF180, PBX1, FOXN4, CNOT8, GCFC2, GBX2, DGKQ, NELFA, FOXO3, TIAL1, PPARD, ZNF134, ZNF143, CEBPB, LMO2, ZNF500, TCEANC2, ZNF239, OPRD1, ZBTB11, ZNF223, ETV3L, ZNF343, ZNF584, KDM4B, LZTR1, LHX4, KDM4C, ZNF679, OCA2, BATF3, POU2F2, FXR2, ZNHIT3, HBP1, ZBTB40, STOX1, HELT, TRAF3, GATAD2A, ADD1, NLRC4, ZRANB2, ACOD1, TP73, TPRX1, TAF15, ZNF217, APC, FERD3L, ZNF713, CBFA2T3, PAX5, ZNF283, EIF2AK2, IVNS1ABP, ITCH, TRIP13, ZNF624, NR2F6, FOXK2, ZNF254, SCARF1, TLE3, TADA2A, BRDT, FOXD4L4, SNRPB, VENTX, HOXA6, ZNF70, ZBTB21, SOX4, NOCT, SATB2, LMX1B, ZBTB43, RPTOR, ONECUT2, PRDM7, HOMEZ, ZNF132, FOXL1, ZNF195, IRF9, MSC, HIC2, ZNF92, ASCL2, UFL1, ESRRB, FOXF1, ZNF564, ZNF646, ASCL3, PBRM1, PHOX2A, ZNF253, NR5A2, TAF1B, IPO11, STUB1, DMRTB1, MLXIPL, MEF2B, ZKSCAN3, ZSCAN26, CRX, KLF3, NFKBIZ, TRPS1, ZNF214, HSFX1, GPRASP3, FOSL1, ZNF483, ZNF550, SP4, ERCC8, HTT, MCM3, ZNF524, MXI1, TPRX2, MED15, DBP, TAF1A, LCORL, MEOX2, SPOCD1, STON1, ONECUT3, TOX4, CSTA, ENO1, EPHA5, NKX6-3, SRSF5, CREM, ZBTB14, HOXA1, POGK, LEUTX, DLX2, ZNF80, ZFP3, PDX1, FOXD4, YTHDC1, NELFCD, HMGN5, CEBPE, ESR1, FOSB, HSF5, SNAPC3, MTDH, ZIM2, ZNF8, AIP, SRSF3, CREB3L3, FBXO7, MYOD1, ALX1, VAX1, LZTS1, MED26, RFC1, CREB3L1, ARNT2, HMOX1, KDM5C, ZBTB37, NAP1L2, SIAH1, SSX2, MEIS2, FOXK1, ZEB2, SNAPC2, TULP3, LHX3, ZNF25, NAP1L4, ZNF577, ETS2, ZNF75A, NEUROD2, RXRA, MED17, ZFP2, HES2, GTF2I, NKX1-1, HES7, HEY2, ZBTB25, RAD54B, PRDM4, IRAK3, CNBP, HOXB9, BARHL2, TEF, SOHLH2, SOX14, MTA2, NELFE, ZSCAN16, IFI16, ZNF292, PQBP1, SCML1, ZSCAN1, SETBP1, ELK1, NFRKB, TWIST2, ZNF549, BRD8, CTDSPL, OVOL3, ZNF442, ZNF45, TBX18, ZNF547, ZNF669, TCF4, POU5F1B, SOX7, NR2E3, GTF2H4, CTR9, TRIB2, HMGN1, BRF2, ATOH7, SFRP4, RB1, KLF8, EVX2, IKZF3, TCF24, ZDHHC6, CREB3L2, ZNF385A, SPIB, USF3, ZNF215, TAL2, CRHR2, POLR3H, ZNF383, DLX1, TOX3, NPAS1, RLF, TRAF1, TCOF1, MCM5, IRX6, PBXIP1, ZSWIM4, TONSL, ZNF419, RSF1, KMT2A, TLE6, KHDRBS2, HOXC11, FBXW7, SOX6, TLX1, IKBKB, PKHD1, RFX1, FOXE1, NMI, DDB2, RFX7, HOXC10, MSX1, ZNF2, ALK, HOXB1, SPDEF, HOXC4, CUX2, ZNF398, LIN28A, SLF1, ZNF592, PGR, RBAK, NR2C2, ZBTB45, CMIP, BRD3, ZNF563, CAPN15, ECD, TCEAL1, DTX1, SIX5, ZMYM2, SETD6, PIAS3, ZDHHC9, NKX3-2, ZHX1, EGR3, NHLH2, ZSCAN9, XPC, MYZAP, HOXB2, TNFAIP3, POLR1D, REXO4, FOXS1, POLR3C, NR0B2, HOPX, ZNF445, HOXD11, YBX2, CCND3, PBX3, POLR2B, KLF17, VPS72, HOXC12, RNF25, THRSP, HDX, ZNF341, RFX8, XRCC3, ZNF644, SHOX2, MITF, ZNF136, PATZ1, TARBP2, ESRRG, KRABD4, ZNF33B, SAFB2, ZNF169, ZFP28, ADNP2, GSX1, PHTF1, BARX1, RARB, CNOT6, SOX8, FOXO6, FOXD3, DENND4A, ZBTB34, MZF1, YEATS4, ZNF250, TOP2B, ZNF227, XAB2, TBC1D22A, ZFX, ZNF20, TP63, ZNF623, CREG1, PITX2, MMS19, PPARG, TBC1D2B, PNN, MAFF, FOXG1, APBB2, ELK3, POLR3A, BATF2, NKX2-4, DLX4, CNTRL, TWIST1, NR1H2, GTF3C2, ZNF395, SUPT6H, ZSCAN23, CENPK, AFF4, BHLHE41, SUGP2, ZNF540, AHRR, ZBTB2, ZNF615, RAD51B, ZNF493, ZNF565, NKX3-1, NR3C2, MPLKIP, DIP2C, MBD1, DCPS, KLF7, SNIP1, BTK, MAP3K7CL, EGLN1, PAPOLA, HOXD12, ZNF273, KNTC1, NKX2-8, ZNF33A, MYT1L, SF1, MLLT1, CDK3, SLC30A9, ZFHX3, GSC2, MED7, HOXD4, BMX, L3MBTL2, NKX2-5, ZNF347, ZNF611, EIF5B, KLF6, MYCL, SSX3, JADE1, PHC2, CFLAR, ZSCAN12, PFDN1, TLX2, HSFY1, GATA4, MYRF, LHX8, SOX11, BOLA1, ZNF597, E2F3, EYA3, RBM39, ZNF655, PHOX2B, PITX3, RNPS1, NFIL3, ZNF823, NLK, FOXC2, POLR2L, ZNF589, IRX4, FEV, PAPOLG, UBR5, ZDHHC1, H2BC21, CIITA, TGIF2LY, ZNF473, ZNF41, BPTF, ZNF200, ZNF558, ZNF184, ZNF439, ALX3, ZNF282, NFE2L3, ZNF560, ATF7, GBX1, BMAL2, NANOGP8, PTF1A, TAB2, POGZ, BRIP1, HLF, ZFP36L1, TFPT, MSX2, POLR3K, ZNF443, AHCTF1, ARGFX, ELL2, SUGP1, KAT5, EYA2, CD34, ATM, NOTO, HELZ, UBE2N, CREBZF, HMBOX1, ZNF554, ZNF354C, ZNF235, ZNF71, POLR2C, HOXA4, MXD3, NANOG, MAFG, CTDP1, PTGIS, MESP2, ZNF268, ZNF747, TFB1M, FIGLA, CYLD, ZNF440, ETHE1, EVX1, KLF9, PTMA, LHX9, ID2, ADAM8, VAV1, OLIG3, GTF2IRD1, SMARCB1, ZSCAN21, ORC6, TAF4B, RARA, ZNF285, PELI1, ZBTB46, NME2, CERS1, ZNF593, ZFP62, ZNF174, MXD1, CNOT6L, PAX7, KLF4, POU6F2, SSBP2, ZNF287, NEUROD1, TFEB, ZFP82, MSRB2, POLR3F, RARG, TRIM22, ZNF219, VAX2, TOE1, BRF1, SOX1, RHOXF2B, MESP1, FOXI1, DEK, ZNF28, ZFPM1, HCK, CHAF1A, SIX1, OTP, ZFPM2, BTG1, ENC1, OS9, ZDHHC16, ARHGAP35, E2F1, SREBF2, KLF10, UIMC1, CRABP2, NOP58, FOXJ1, HOXA13, ETV5, MIS18BP1, USF2, LBX2, H2BC9, GATA5, ZNF714, ETS1, ZNF165, PFDN4, FXR1, WNT16, H1-6, FOXL2, UBP1, SCX, SAP18, SUPT16H, ZFP64, RFX2, ZNF251, ZKSCAN1, SNAPC1, ETV3, PRCC, KAT2B, MCM8, ZNF469, GATA3, CSDC2, DDB1, CHEK2, SOX30, ERCC4, ZNF12, PTTG1, NR0B1, XBP1, CERS2, CDX2, ZNF24, FOXC1, KDM5D, ACAA1, ERF, POLR3E, CEBPD, RWDD3, SOX10, ZNF317, ID1, SIM2, KLF15, GSX2, ZNF557, RORC, RBBP4, BTF3, TCF21, POU2F3, ZNF416, ZNF491, MAFK, RAB7B, ZNF501, ZNF335, SOX5, CCNA1

Column: 41598_2020_77055_MOESM3_ESM.xlsx-SuppTable1_TFs_Coregs-COAS
Caption: dependent negative and positive regulation of gene expression (MIXED; n = 511) (Supplementary Table **S1**)  Supplementary Tables
Genes (737): P2RX2, BCL9L, TMSB4X, IRF7, COPA, SLC11A1, CENPK, CTCFL, HELZ2, CDK7, FAM170A, BCL11B, MTF1, SMARCA1, GCN1, TRIM32, HAT1, KAT2A, TACC2, GALR2, TERT, TOX3, ARHGEF11, NDP, BLOC1S2, CASK, CRIPTO, AATF, KAT8, MYT1, FHL5, FZD2, PAXBP1, AAMP, BMP10, RASL11A, LPIN2, RAD54L2, ABRA, MLLT11, TRIAP1, SFR1, IGF1, EGR2, ASH1L, INSIG1, CCNA2, STAG2, HIVEP3, MED26, TBR1, JUP, GABPB1, IL4I1, NCOA5, GDF7, MAK, TAF12, MET, AMBRA1, LMO4, ABLIM3, RIPK1, INHBA, CAVIN4, ARHGEF5, KAT2B, NME2, COPS5, TMEM179B, LUM, MED30, EP300, MAVS, TET2, IL23A, STING1, RFXANK, AFF1, PHF5A, COL1A1, SS18L1, MED20, AGO2, ZNF750, MAPK7, PPM1A, BAMBI, CYTL1, ATMIN, TSC2, HSF2, CEBPZ, GPBP1L1, S1PR1, NAA15, CREBBP, RNF4, PARP1, TET3, THRAP3, NCOA6, GCAT, BMPR2, ATXN7L3, ATXN7, NFATC2IP, UTF1, ERBB4, GLI1, IGF2, DRD2, ZBTB49, GRHL2, KMT2D, ZPR1, CHURC1, IRF2, TAF8, NUCKS1, FZD7, SENP2, GRHL3, RBCK1, MAML3, ARID5A, GDNF, TAF11, RAP2C, IL33, CCNT2, DHX33, PYGO1, BRD4, TACC3, ILK, ZIC1, SERTAD1, BANP, RBMXL1, CCNT1, GSK3B, SETX, ARPC1B, PSIP1, PIAS2, ESCO2, FSTL3, POMC, CEP290, BRWD1, ACVR2A, SS18, ILF2, SPPL3, TRIM14, P2RY1, GTF3C4, ADCYAP1, DNAJC2, RNF14, GPER1, IFT74, SMAD5, TCF20, AGRN, GDF6, PHIP, ACVR1B, BAG1, SMARCC1, ERLIN2, NFAM1, TFR2, CKAP2, EGFR, HMGN3, EBF1, CDH13, PCK1, GTF2F1, PTPN22, TADA3, RNF20, ACVRL1, ROR2, NLRC5, BDNF, PPRC1, CSRNP2, TRIM16, DYRK1B, MED21, RNF41, NSD1, BMPR1A, BCL2L12, TNIP2, TRIM26, EIF2A, GTF2H1, SCAP, CSRP3, NOS1, CBFB, TOP2A, WWOX, TCEA1, PPP3R1, KAT5, RHOQ, EAF2, CNOT7, TCEA2, PPP1R15A, MDK, CCNK, TFCP2, TNIP1, STAT5A, HRAS, SP7, LBH, CAMTA1, INSIG2, RNF6, MCF2L, FGF7, GCG, RUVBL2, DDX17, ZFAT, ELP3, RBPJL, IL22, ERCC6, TLR9, CEACAM1, AGO1, CHEK2, GABPB2, SUMO2, H2AZ1, PHF8, PELP1, RNF111, USP16, TOX2, CCNL1, PTGES2, TNFRSF11A, EBF3, CITED4, TAF2, CARM1, WNT7A, PLAG1, RHOG, IFNAR1, PINK1, RAF1, PICALM, PF4, TRIM8, TAF1, TADA2B, MCM3AP, ZBTB7B, RUNX1, SMYD3, ZIC3, PPP2R5D, CCDC62, MYO6, KDM8, NPM1, CRTC1, ING5, TRIM62, AAMDC, IFRD1, DVL1, CALCOCO1, TRIM25, BLM, NEK4, SKIC8, ARID3C, ARHGEF2, ANKAR, NFKBIA, AGAP2, CRTC3, CXXC1, NACA, IRF6, LIF, TBX21, ZMIZ1, PCGF5, GCM1, WDR5, TADA1, SCAND1, FUBP3, SMAD1, BRWD3, TARDBP, GPBP1, USP22, MMS19, ACVR1, MRTFA, UTP15, TOPORS, STK16, IRF5, GALR3, BUB3, MSGN1, DCP1A, PPP1R12A, DLL1, KAT7, TGFB1I1, MRTFB, BRCA2, GTF2A1L, SLC30A9, ITGA6, MORF4L2, KIT, RRN3, INSR, BCAS3, GLI3, CPAP, NCK2, ANKRD49, SRF, BCL10, PLAGL2, CDC20B, SETD3, SERTAD2, MEF2D, NFYB, PLSCR1, MYCBP, TXK, MNAT1, SERTAD3, TRIP4, BRPF1, MSTN, IRF8, ZNF292, ATG16L1, PPARGC1A, OGT, CNBP, TRIM38, NFATC3, RBMX, DDR2, PPP3CB, STAG1, MED14, MAPK3, PTEN, TAF10, FBXW10B, ARMCX3, ASH2L, ARF4, PKD2, PCBD1, RBM14, EIF2AK3, CXCR3, DDX41, PSRC1, HSPH1, TRIM15, PMF1, SSBP3, WNT6, TGFBR1, LPIN3, ATG16L2, TLR4, RAI1, AGT, LMO2, AHI1, SMARCA5, WBP2, BTBD8, EBF4, CCN1, FGF10, KAT14, PIK3R1, BIRC2, TAF4, ARRB1, BOP1, NTF3, WAC, IL11, PCBD2, TFAP2E, CHCHD2, CCL3, FGF23, TESC, EAF1, TASP1, FZD4, DVL2, CCNL2, MED12L, RIGI, ARPC1A, APP, NRF1, FUS, NCOA2, NCOA7, SLC9A1, MED7, YWHAH, CDON, FGF2, PHF2, RPS6KA3, HEXB, BUD31, PRKD1, ESCO1, CDK9, NGF, TTC5, PKD1, MYDGF, NFYC, AXIN1, PUS1, IL2, KDM3A, MYBL1, CHAF1B, IFNB1, LRP5, SUPT7L, MAP2K3, TNFSF8, RGMA, TEAD3, RNF187, ANXA3, FUBP1, TAF7L, HEATR1, NFAT5, RGCC, ZMIZ2, UTP4, CSRNP3, RET, ZXDC, MED17, HAS3, GLMP, CARF, STAT1, TBX5, CDK2, STAT5B, STK3, EYA1, SRA1, NCOA1, TRIM31, MID2, IL17A, MED24, PIK3R2, ADRB2, HYAL2, MC1R, UBE2L3, AGTR2, NUP62, NFYA, CD40, RPS6KA4, NLRP3, CAND1, RBM39, RGMB, IRF4, PBRM1, PTBP1, LDB2, WNT2, SUB1, PLAC8, PRKN, RNASEL, AAAS, MED6, GMEB2, VGLL2, MYRF, GDF2, NAMPT, HLTF, DCAF6, MYBL2, MAPK14, NCOA4, ERCC3, CAVIN2, SETD7, RPS6KA1, CHERP, ATRX, AKT2, CDC20, JAK2, PID1, SOST, SAFB, MED4, LEO1, YES1, ZBTB17, SENP1, CRLF3, OSM, MAP3K2, SPX, IKZF3, NCOA3, AKNA, TFAM, KDM7A, CIAO1, CAPRIN2, PLAGL1, ANKRD42, ERLIN1, TRRAP, TRERF1, MED16, SERPINF2, TGFB3, MICAL3, TET1, TFB2M, KPNA6, DMRT2, GMEB1, RAPGEF3, TFAP2D, WNT1, NFATC1, IHH, ATAD2B, APEX1, IL17F, IL10, PDLIM1, RAD21, ARL2BP, MED12, TEAD2, DDX39B, MAPK1, CAMTA2, ITGB1BP1, GALR1, TACC1, PPP2R5B, ZBED3, ARID2, TNKS, EBF2, BMP5, TRAF2, DDX3X, TDRD3, ATAT1, CHP2, MAML2, MAZ, CCNH, MAPK9, FGF4, CAMK1, FGF1, PRKDC, BMPR1B, NRBF2, ATAD2, LRP6, ING1, CAMK4, FADD, CDH1, GSK3A, TADA2A, FZD5, NELFA, CRTC2, ELL3, TRIM21, ENY2, CD3D, CLOCK, JADE1, MED10, BCL9, TAF6L, BEX2, RBPMS, COPB2, ARID4B, RFXAP, PARK7, CCNC, ARID3A, JAG1, SMARCB1, TBX1, BTRC, THOC1, NOD2, PCID2, THOC5, CD28, KMT2E, CSRNP1, ABHD14B, IKBKG, NUCLEOLIN, PPP3CA, TAF5L, KDM6B, NDN, SPAG8, ERBB2, AKT1, PRDM9, PLPP3, ZXDB, CCPG1, MAMSTR, MCIDAS, IL1A, PRKD2, DDN, FHOD1, MAPRE3, MED31, IL6, RNF222, NCK1, MRPL12, TNNI2, DVL3, CSF3, NUFIP1, MBTPS2, KAT6A, MICAL2, PRPF6, IL25, HAX1, SAV1, APAF1, TBX19, MLLT10, ARID3B, RNF10, DHX36, TNFRSF1A, IL5, SLC40A1, PFN1, MYSM1, MED13, SMARCD3, ING2, BMP3, MED27, KMT2A, WNT3A, MAML1, PSMD9, SLC38A3, RPRD1B, TFDP1, CDC40, ERCC2, TEAD1, AIRE, TAF9, IKZF2, AFAP1L2, GRHL1, GAL, KAT6B, APBB3, CHUK, GTF2F2, AKAP5, NIF3L1, TBK1, INO80, F2R, EDF1, IKBKB, TNFSF11, STAT4, FNTB, UBE3A, CDK5RAP3, AK6, EGF, SKAP1, ARAP1, ABLIM2, TEAD4, GRIN1, ZSCAN21

Column: 41598_2020_77055_MOESM3_ESM.xlsx-SuppTable1_TFs_Coregs-CORS
Caption: dependent negative and positive regulation of gene expression (MIXED; n = 511) (Supplementary Table **S1**)  Supplementary Tables
Genes (477): BBS2, ZBTB38, CENPF, LOXL3, LANCL2, CBX2, GPS2, SNAI3, EED, DLL4, YLPM1, DNAJA3, TERF2, ATXN1L, IMPACT, BIRC5, TLE2, DNMT3A, PRAMEF6, YBX3, PRAMEF8, SMYD1, CBX5, LEP, PCGF6, DNAJB6, KCTD1, PEG3, PRMT5, PRDM5, DNAJC1, RAMP3, SMARCC2, MEPCE, LIMD1, BCL11A, FNIP2, SAP30, WWC2, RCOR2, MSANTD1, PEX2, BASP1, CDK5R1, BBS5, NKRF, HDAC6, WWP1, TCF25, ANKRD2, CC2D1A, CCDC85B, NOC2L, PER3, SKOR1, RUNX1T1, CC2D1B, SNX6, TERB1, TRIM66, SIRT5, PHF21A, S100A1, ZBTB1, BCL6B, EFNA1, ZBTB3, GCLC, HIVEP1, HIPK1, TLE5, PURA, NSD2, BMI1, IRF2BP2, HDAC4, PPID, DNMT3B, EREG, ANKRD33, BTG2, GFI1, GAS6, NRIP2, CIC, TBPL2, DNMT3L, FGFR3, TOB1, LIN37, CBX8, ST18, CBFA2T3, ZBTB18, NFKBIE, ZC3H8, PLK3, RIPPLY2, NACC2, PER2, CDKN1B, HIPK3, BCLAF1, CPEB3, KDM5B, ZNF568, DLG1, ELP2, CHD4, NF1, NOTCH2, MLIP, SETDB1, FASLG, TRAF7, KDM2B, HMGN2, TCEAL7, RREB1, CHCHD3, RNF2, ELANE, CD36, KDM4A, BEND3, RASD1, MPHOSPH8, PRAMEF25, SIN3B, BRMS1, TFCP2L1, OTUD7B, MDM4, SETDB2, BDP1, NDUFA13, MSANTD2, ZBTB33, AJUBA, SMYD2, PRDM1, HDGF, THAP7, BAHD1, PRMT6, CBX6, DKK3, AURKB, SET, UIMC1, KDM5C, MAP3K10, CBX4, AEBP1, DNAJB5, MTERF3, MIDEAS, BBS4, SUMO1, BBS10, UBA3, UBE2I, NSD3, TTC8, RBL1, NCOR1, ZGPAT, YWHAQ, XRCC5, SCMH1, JAZF1, GMNN, PTPRK, MIER3, SIRT1, CBX1, BACC1, TBX2, PRDM14, PIAS1, SARNP, CRY1, ZBTB32, E4F1, LIN9, ARHGAP35, PDE2A, NRARP, CALR, USP47, RCOR3, CTNNBIP1, CDK5, ACVR2B, PRDM13, IRF2BP1, EHMT2, PLK1, EID1, TFDP2, CRY2, DDX54, EP400, CORO2A, H1-3, CRYM, COPS2, SORBS3, LCOR, PRAMEF12, DAP, TXN, TLE4, CDC5L, LOXL2, ZBTB6, NELFB, CXXC5, HDAC10, MAGEL2, DACT1, ZMYND15, CNOT1, MKKS, ZNF219, GZF1, BEND6, ZNF431, ZFP57, SCRT2, USP2, RING1, EID2, ZBTB21, TDG, DDX20, TSG101, PKIG, OVOL1, DNAJC17, TPR, IRF3, MYB, SMAD7, BCL6, CNOT2, ZBTB12, H1-4, PRICKLE1, RYBP, SIRT3, SCGB1A1, FHL2, NKAP, NACC1, DNMT1, FAM89B, PHF19, PFDN5, SALL2, ERN2, ZFP36, CHD6, PHF12, NOSTRIN, ZNF541, KHDRBS1, MSANTD4, ZBTB42, BEND5, TCF7L1, BRMS1L, EHMT1, PEX14, MAF1, TRIM11, RBBP7, GCFC2, HDAC8, PRDM8, TRIM29, XCL1, HMG20A, ZNHIT1, SEMA4D, MYEF2, PRAMEF17, TBX15, NEDD4, DACH1, DRAP1, PKIA, CALCA, PRDX5, TNP1, RLIM, FST, ZZZ3, SCRT1, DMTF1, INSM1, SLA2, MBD3L2, PSPC1, SFPQ, TERF1, WTIP, INSM2, UXT, PHF14, ZMYND11, HDAC11, CRAMP1, YEATS2, TIMELESS, NONO, NFX1, SFMBT1, AEBP2, SKIL, PRDM6, CIART, MDFI, MAPK15, CBY1, CIPC, DCAF1, JARID2, MIER1, SNAI2, TSC22D3, SIRT4, DAXX, GON4L, TAF9B, CGGBP1, TTF1, ZNF296, RPS14, DUSP22, PPP1R13L, SMTNL1, MBD2, HIC1, C1D, IFT54, VLDLR, NAB2, ZSCAN10, LRP8, FABP4, MSANTD3, RBBP8, DKK1, RBFOX2, XPO1, TCF7, BBS1, SUDS3, RIPPLY1, HDAC5, STRAP, SKOR2, EZH2, MYPOP, GFI1B, HDAC1, ZBTB20, MAEL, SUZ12, HDAC7, MACROH2A1, PSMC5, ZBED6, BAZ2A, PCGF2, KCNIP3, TAF3, N4BP2L2, H1-2, TLE1, MBD3, FGFR1, EDNRB, CHMP1A, SUFU, MIER2, LMCD1, HEXIM1, NCOR2, SMARCE1, SIRT6, CUL3, NELFCD, CREBRF, LIMS1, HSPA8, CASP8AP2, GBP4, LARP7, CTBP1, PIAS4, PDCD4, SIRT2, ZSCAN20, MYBBP1A, YWHAB, KMT5A, TRIB3, NAB1, PA2G4, SNAPC4, PSMD10, RIOX2, EZR, ZKSCAN2, HIF1AN, EZH1, PYHIN1, HDAC9, CCAR2, SAMD11, MBD3L1, HR, SIRT7, UHRF1, CCND1, MDM2, ZBTB14, CBX7, URI1, LEFTY1, HDAC3, SIK1, MIS18BP1, ZBTB7A, SPOP, IRAK1, PCNA, TBX22, RCOR1, HEXIM2, CHD7, ZBTB4, CDYL, WFS1, COMMD7, BCOR, ZBTB26, BBS7, C1QBP, ADIPOQ, WDTC1, TRIM6, DEPDC1, NFXL1, RIPPLY3, HDAC2, SUV39H1, KANK2, TNFSF4, MACROH2A2, TCERG1, SUV39H2, HNRNPA2B1, TXNIP, RAB23, RBM10, PURB, DMAP1, TAGLN3, PPM1F, ATP8B1, SCAI, L3MBTL1, FNIP1, CBX3

Column: 41598_2020_77055_MOESM3_ESM.xlsx-SuppTable1_TFs_Coregs-MIXED
Caption: dependent negative and positive regulation of gene expression (MIXED; n = 511) (Supplementary Table **S1**)  Supplementary Tables
Genes (493): ANKRD65, ANKRD33B, SAP130, KANK1, IRF1, ANKRD53, ARID5B, ZBTB16, AGAP3, POTEB, FEZF1, TRPA1, POTEA, CTNNB1, ASB9, SP3, POTEC, ASZ1, TRPV1, GLI2, PPP1R13B, AKIRIN2, JADE2, TRPV5, ANKEF1, TMPRSS6, CLIP4, HMGB1, BMP6, PHF1, CDC73, GLIS2, DGKI, CTBP2, SIN3A, DZANK1, TRAF6, DMRT1, MZF1, ANKRD28, GLS2, MTDH, ANKRD36, ESPN, ASB17, POTEH, FZD1, BCORL1, WWP2, ARID1A, GIT1, ANKS1A, ANKLE1, WT1, IRF2BPL, ASB12, SFRP1, PPP1R12C, USH1G, ILF3, HCLS1, NOTCH4, MIB1, MTPN, HNRNPK, PHB1, SHANK2, BANK1, SMO, TAF7, OVOL2, KANK3, TBP, TCF19, ANKRD30BL, ANKFY1, CYS1, ASB5, TBX6, MIB2, CITED2, ASB18, LDB1, ANKRD52, MEF2A, DAB2, BCL3, ANKRD13C, RTF1, FLCN, MAGED1, GTF2A2, HACE1, NRIP1, ANKRA2, NRG1, NFIB, HIPK2, PHF6, WNT11, PDGFB, MOSPD1, ZP3, OSR1, ASB10, FANCL, MTF2, STAT6, SRY, PPP1R27, ANKRD44, ASB14, ANKRD55, G2E3, ANKK1, CTCF, ACAP1, SOWAHC, CTR9, KIDINS220, PLA2G6, PRDM2, ANKRD54, EOMES, CD38, ESPNL, ACAP2, PSEN1, ANKRD36B, BAZ1B, SHANK1, ZNF423, KMT2C, WNT4, DRD3, TRIM37, IL4, AGAP5, PML, MECP2, TRPV2, SMARCA4, TANC2, SNCAIP, ASB2, SALL1, RELA, POTEI, ING4, GLI3, UHRF2, ACBD6, ANKRD12, MDFIC, ANKRD46, PPARGC1B, ANKRD29, BRPF3, KMT2B, MEF2C, ANK3, FGF9, PHF10, EGR1, AGAP4, POTEF, GPANK1, KANK4, ANKRD40, TRIM24, PHF21B, ANKLE2, POTEG, MT3, ANKRD45, BAZ1A, PHF3, FBXL19, TBL1XR1, ANKRD7, NFKBIB, PATZ1, FPGT-TNNI3K, DDIT3, ANKDD1A, UACA, SP140L, SHH, APBB1, ASB7, RUNX3, BMP7, ANK2, DIDO1, ANKRD61, ANKRD1, HMGA1, SETD1A, IFNG, ANKRD9, NOTCH3, ANKRD11, SKI, ANKMY2, ANKRD62, CDK5RAP2, ANKRD18B, PPP1R16B, ASB4, SLF1, MAD2L2, RUNX2, TRIM28, ASB6, SP100, SNW1, NELFE, ANKMY1, CASKIN2, ANKRD66, ZDHHC13, WNT5A, FEZF2, CITED1, HMGB2, CIITA, BAZ2B, ANKZF1, KDM5D, PHF23, ANKRD24, ZFPM2, PTH, ASB16, ANKRD60, HINFP, MAP2K5, NFATC4, ABTB2, RAI14, RIPK4, ANKRD10, CDKN2C, PRDM16, ZFPM1, TBX20, KMT5C, TRIM33, ANKRD13B, CELA1, ANKRD30B, IL1B, CASKIN1, ANKRD35, CDKN1C, TFAP2A, ASAP1, HNRNPAB, CBFA2T2, SP140, SMAD4, TRPV6, HECTD1, HCFC1, SOWAHA, NODAL, BARD1, POTEB2, RSF1, DEAF1, RPS6KA5, DPF1, KDM2A, POTEE, ASB11, HMGA2, REL, PHF7, CCAR1, IGBP1, TRPV4, EPC1, NFKB1, SP110, ZFP90, SETD1B, PPP1R12B, ANKRD34A, BRD1, SMAD2, TNF, FGFR2, NFIA, PRMT2, BRD7, OSBPL1A, TNKS2, XRCC6, ANKRD34C, POTEM, ANKRD31, ANKRD18A, CDKN2D, TFAP2B, CLPB, YY1, TCF7L2, NFKBID, DPF2, NUDT12, PHB2, ANKRD16, KDM5A, TRPV3, HAMP, KDM1A, SHPRH, GLIS3, NFIX, SP1, PAF1, ANKRD63, YBX1, IKZF4, ENG, WWC1, ANKRD6, SPEN, NIPBL, HSF4, VEGFA, GLS, PHF13, FEM1A, NFKB2, EPO, ANKIB1, GREM1, ABTB1, ANKHD1, NOTCH1, REST, YAF2, CTTNBP2, CAV1, ZDHHC17, SFRP2, DUSP26, ACAP3, AGAP9, ANKRD13A, KMT5A, TP53, FBXW11, ANK1, IKZF1, RELB, ANKRD37, CHD5, BRCA1, NFIC, SOWAHD, ANKUB1, ANKRD50, ASAP3, ANKS1B, ARAP2, POTEJ, LEF1, HJV, FZD8, MED25, ING3, FEM1C, SMARCA2, ASB1, TFAP2C, TP53BP2, ZMYND8, PLCB1, ASB13, ABTB3, ZKSCAN3, YAP1, ASXL1, ARAP3, BMP2, PPP1R16A, NFATC2, PYGO2, KRIT1, PTCH1, SOWAHB, INVS, ATF7IP, ASXL2, ANKS4B, SNAI1, ANKRD17, TONSL, EDN1, ATN1, STAT3, SMAD3, MED1, CHD3, ANKRD26, SRC, DPF3, DOT1L, DAB2IP, IBTK, MLLT6, ANKRD39, TRANK1, ANKRD30A, PHF24, GLIS1, SHANK3, NFKBIZ, IFI27, RB1, ASB3, ANKRD20A1, ASPG, ANKRD36C, BPTF, PER1, MYO16, GIT2, BMP4, ANKFN1, TBX3, ANKRD34B, ZNF496, PHRF1, PHF20L1, CAPN3, LMO1, DAPK1, ANKRD22, SALL4, TBXT, PHF20, TRIM27, VHL, RBPJ, ANKS6, DDX5, KMT5B, WWTR1, ANKRD13D, RBM15, ANKS3, ANKDD1B, COQ7, TGFB1, LPIN1, WNT10B, MEN1, TBL1X, CIRSR, SBNO2, HSF1, POTED, LGR4, OSR2, ANKRD23, AGAP6, ZNF148, INTS12, TRPC4, ARID4A, ASAP2, ASB15, JADE3, CLIP3, SETD2, CDKN2A, CHD8, MECOM, ANKRD27, ASB8, PHF11, INPP5K, ATXN1, TANC1, NOG, OSTF1, GTF2A1, NPAT, FANK1, STRN3

Column: 41598_2020_77055_MOESM3_ESM.xlsx-SuppTable4_LISA-Transcription_Factor
Caption: dependent negative and positive regulation of gene expression (MIXED; n = 511) (Supplementary Table **S1**)  Supplementary Tables
Genes (47): SOX4, GATA3, RNF2, SP140, PBX3, HLF, NR3C1, HDAC3, PIAS1, FOXH1, LMNB1, ZBTB48, MYC, LHX2, AFF1, FOS, SMC1A, GATA6, GATA2, RELA, WDR5, AR, STAT3, ERG, CEBPB, HOXB13, SIX2, NKX3-1, ESR1, CTCF, FOXA2, SOX2, PPARG, SUMO2, TET2, PDX1, PSMA7, BMI1, SMARCA4, NANOG, CTRL, GLI2, BATF3, HES2, FOXA1, LMNA, PRDM6

Column: 41598_2020_Article_77055.nxml--Shared_genes
Caption: PCa progression by generating Kaplan Meier estimates of the time to biochemical progression (Table **3**)  Relationships between altered expression and time to disease progressionKAT2APPARGC1ANTF3MED21ELF1ZNF655LMO4MAML2HOXD11MYOCDTSHZ3SNAI2HOXD10MEIS2FHL2FGFR2TRIM29CAV1CCND2ID4HOXC6SAFB2HOXD13
Genes (13): PDLIM1, L3MBTL4, ZNF655, HOXD13, ROR2, ERG, FHL2, ID4, PPARGC1A, ZNF154, SMARCD3, FGFR2, DKK3

Column: 41598_2020_Article_77055.nxml--Gene
Genes (23): ELF1, TSHZ3, MAML2, KAT2A, HOXD13, HOXD11, ZNF655, NTF3, TRIM29, MYOCD, MEIS2, SAFB2, SNAI2, PPARGC1A, FGFR2, CCND2, LMO4, FHL2, MED21, CAV1, HOXD10, ID4, HOXC6
